Gene lists read by software from the paper's tables and supplementary files (Rummagene). Names were converted to human gene symbols, whatever the organism studied; row order is not kept.

Genes (69): FOXK2 HPGD ZNF488 IGF2BP2 NTHL1 SLC51A NLN CAPG IGF1R DNAH1 TMTC3 SLC39A10 PIK3IP1 BET1L RAP2C SLC41A2 NCEH1 PRPF8 SMUG1 ZBTB33 PHACTR2 KRT20 ANXA1 SREBF1 COXFA4 QSOX1 MRPL32 GALNT12 HSPG2 TFF3 VPS13D HMGCS2 KMT2C PTPRB FBXO3 CYP2J2 YKT6 ADAM22 F3 FOXK1 NDUFB3 SIDT2 ABTB1 TNKS PRRC2B INVS ARPC4 NR2F6 CASP1 ENO1 SLC6A20 POF1B SLC7A7 SH3PXD2A PUM3 CIRBP ABHD11 MADD AGO2 CDH3 IFI27L1 GAS6 ALOX15B SMARCA2 MTREX ALDH1A1 ATP1A1 CTPS1 AFMID
Column: LSA-2022-01432_TableS1.xlsx-Sheet1-Gene_Name

Paper: PMC9354649
